Paper: PMC10590578
Source: Rummagene, which extracts columns of genes from supplementary tables. Genes are given as human symbols even where the study used another organism, and not in the table's order.

Column: peerj-11-16214-s003.csv--Gene_symbol
Caption: were screened, with 663 genes showing high expression and 543 genes showing low expression (**File S3**)  Information of the DEGs in GSE79962  Click here for additional data file
Genes (966): A4GALT, AAGAB, AASDHPPT, AATF, ABCC5, ABCD2, ABHD18, ABLIM2, ACACB, ACAT1, ACBD5, ACE2, ACKR1, ACKR4, ACOT13, ACSL1, ACSM3, ACTC1, ACTG1, ACTN1, ADAM19, ADAM23, ADAMTS1, ADAMTS4, ADAMTS9, ADCY5, ADGRF5, ADGRG1, ADHFE1, ADIPOQ, ADPRHL1, ADSS2, AGL, AIF1L, AIG1, AK2, AKAP1, AKAP12, ALDH1A1, ALDOC, ALOX5, ALPL, ANGPT2, ANGPTL2, ANGPTL4, ANKRD1, ANKRD2, ANO5, ANP32A, ANXA3, AP3D1, APCDD1, APOO, APOOL, AQP4, AQP7, AQP9, ARF3, ARFGAP3, ARG1, ARHGAP10, ARL4A, ARL6IP1, ARL8A, ARMCX6, ARRDC3, ASB11, ASB12, ASB15, ASB2, ASB8, ASCC2, ASF1A, ASNS, ATF4, ATP11A, ATP13A3, ATP1A1, ATP1A2, ATP1A3, ATP1B3, ATP2B4, ATP5F1A, ATP5MC1, ATXN7, ATXN7L3B, B3GALT2, B3GNT5, B4GALT5, BACE2, BAZ1A, BCL11A, BCL3, BCL6, BCO2, BDH1, BEX1, BHLHE40, BICD1, BIRC3, BLM, BTBD8, BTG1, BTG2, BTNL9, C10orf71, C11orf96, C15orf61, C17orf75, C1QB, C1QTNF1, C1R, C3orf52, C5AR1, CA1, CA14, CA4, CACNB2, CARM1, CASP4, CAT, CAV1, CAVIN4, CCDC141, CCDC146, CCDC68, CCL18, CCL19, CCL3, CCNL1, CD177, CD24, CD300LG, CD34, CD36, CD38, CD44, CD55, CDC42SE1, CDCA7L, CDH11, CDH13, CDK17, CDK2, CDKL5, CEBPD, CEMIP2, CERK, CERS6, CFAP126, CFAP20, CFAP97, CFB, CH25H, CHCHD7, CHI3L1, CHN2, CHRDL2, CHRM2, CISD1, CISH, CLEC2B, CLGN, CLIC6, CMBL, CMC2, CMIP, CNN3, CNTNAP1, COA1, COA6, COL12A1, COL4A1, COLQ, COQ10A, COQ3, COQ5, CORIN, COX10, COX7A2, COX7B, CP, CPM, CPNE4, CPNE5, CPTP, CRIM1, CS, CSF3R, CSRP1, CSRP2, CST7, CTSH, CUTC, CXCL8, CYB5D1, CYBB, CYC1, CYP1B1, CYP4B1, CYREN, CYYR1, DAP, DAXX, DCUN1D2, DDR2, DDX21, DDX23, DECR1, DEFA4, DENND2C, DENND4A, DEPP1, DET1, DGKD, DHRS7C, DIAPH1, DISP1, DLAT, DLK1, DLL4, DNAJB1, DNAJB9, DNAJC12, DNAJC19, DOCK4, DPP4, DPY19L2, DSTN, DXO, DYNLT3, EBF2, EBF3, EBP, EDIL3, EDN1, EDNRA, EFEMP1, EFNA1, EIF1AX, EIF1B, EIF2AK3, EIF4A2, ELF3, ELL2, ELOVL5, EMCN, ENAM, ENO1, ENO2, ENO3, ENPP2, ENSA, EOGT, EPB41L2, EPB41L4B, EPM2AIP1, ERO1A, ETFDH, ETS2, ETV5, EVA1C, EYA1, EYS, F13A1, F8, FABP4, FADS3, FAM177A1, FAM180A, FAM217B, FAM78A, FASTKD1, FAXDC2, FBXO40, FCN3, FGF12, FH, FHIP2B, FIGN, FITM1, FITM2, FLOT1, FLOT2, FMO2, FMOD, FN3K, FNBP1L, FNDC3A, FNDC5, FNIP2, FOLR2, FOSL2, FPR1, FRMD3, FSD2, FSTL3, FUNDC2, FXYD5, FYB2, G0S2, GAB1, GAB2, GABARAPL1, GADD45B, GADD45G, GATB, GATD3, GATM, GCA, GCLM, GCNT2, GCSAM, GHITM, GIN1, GJA1, GJA5, GJC1, GLCE, GLRX, GLRX5, GM2A, GMPR, GNL2, GNL3, GPAM, GPC4, GPNMB, GPR22, GPR34, GPR4, GPRC5B, GRAMD1A, GRAMD1B, GRAMD4, GRB10, GRB14, GSTM4, GTF2IRD1, GTPBP8, GUCA1C, GUCY1A1, H1-1, H1-4, HAMP, HAND2, HAS2, HBB, HBD, HDGFL3, HEATR5B, HECW2, HES1, HEY2, HHATL, HIF1A, HIF3A, HIGD1B, HIGD2A, HILPDA, HINT3, HIPK1, HIVEP2, HK2, HLF, HLTF, HMGN1, HMOX1, HNRNPF, HOGA1, HRH2, HSD11B1, HVCN1, HYOU1, ICA1, ICAM1, IER3, IFI16, IFIT1, IFITM1, IFITM2, IFRD1, IFT122, IFT57, IGF1, IGFBP4, IGSF10, IL13RA1, IL15RA, IL1R1, IL1R2, IL1RAP, IL1RAPL1, IL33, IL33R, IL4R, IMPA2, IMPDH2, INSIG2, INSR, INSYN1, IP6K2, IP6K3, IRAK3, IRF6, ISCA1, ISOC1, ITGA3, ITGA5, ITLN1, ITM2A, ITPRIP, JAK2, JPH1, JUNB, KAT6B, KCNIP2, KCNJ2, KCNJ8, KCNK1, KCTD10, KHDRBS3, KIAA1217, KLF12, KLF13, KLHL24, KLHL31, KLHL38, KLHL7, KLHL8, KXD1, KY, LAMTOR3, LARP6, LCN2, LCN6, LDB3, LDHA, LDLR, LDLRAD3, LEAP2, LEO1, LGR4, LIFR, LIN9, LMOD3, LONRF1, LPAR3, LPIN1, LPL, LRRC1, LRRC10, LRRC14B, LRRC2, LRRC39, LRRC8B, LRRC8D, LRRFIP1, LRRN3, LSAMP, LSM3, LSMEM2, LTBP2, LXN, LYRM7, LYVE1, MAMDC2, MAOB, MAP1B, MAP3K3, MAPK4, MAPKAPK2, MAPRE2, MBD4, MBNL3, MCAM, MCCC1, MCTP2, MCUB, ME2, MEGF8, MEIS1, METTL1, MFAP5, MFSD1, MID1, MID1IP1, MIDN, MLF1, MLH1, MLLT11, MMP8, MMUT, MPEG1, MPPED2, MPZL2, MRC1, MRPL16, MRPL34, MRPL35, MRPL39, MRPL48, MRPS10, MRPS14, MRPS25, MRPS30, MRPS31, MRPS33, MRPS7, MS4A4A, MS4A6A, MSMO1, MSN, MT1A, MT1F, MT1G, MT1H, MT1M, MT1X, MT2A, MTHFD1L, MTIF2, MTSS1, MTUS2, MVP, MXD1, MYBPC3, MYC, MYH7B, MYH9, MYL7, MYOM1, NALF2, NAMPT, NAV1, NAV2, NCEH1, NCOA4, NDRG3, NDUFA8, NDUFA9, NDUFAB1, NDUFB3, NDUFB5, NDUFB6, NDUFB9, NDUFC1, NDUFS3, NDUFS4, NEB, NEK10, NET1, NFKBIZ, NIPSNAP2, NKG7, NNMT, NOD1, NOLC1, NOX4, NPC1, NPLOC4, NPPA, NPPB, NR1D2, NR4A3, NRBF2, NREP, NRIP1, NSDHL, NSF, NT5C1A, NUBPL, NUCKS1, NUDT7, NUP188, NUPR1, NXPE3, ODC1, OLFM4, OR51E1, OSBPL6, OSBPL8, OSGEPL1, OSMR, OXCT1, P2RY14, PACS1, PAG1, PANK1, PANX1, PAPPA, PAPSS2, PAQR9, PDE10A, PDE1C, PDE7A, PDE8A, PDE8B, PDHB, PDK4, PDLIM3, PDP1, PDPN, PDZRN3, PECAM1, PELI1, PFKM, PGAM2, PGM3, PHB1, PHC2, PHKA2, PHLDA1, PHLDB2, PI15, PIK3R1, PIKFYVE, PIP5K1B, PITPNC1, PKP2, PLA2G2A, PLAUR, PLCXD3, PLEKHA7, PLIN2, PLOD2, PLSCR1, PLSCR4, PM20D2, PNP, PNPLA4, PNRC1, POLR3D, POR, PPARA, PPBP, PPDPF, PPIC, PPIP5K2, PPM1K, PPP1R13B, PPP1R1C, PPP1R3A, PPP1R3C, PPP2R3A, PPP3CA, PPP3CB, PPP4C, PPRC1, PRELID1, PRICKLE1, PROK2, PROS1, PROX1, PRPF19, PRRC2B, PSD3, PTBP1, PTCH2, PTDSS1, PTGFRN, PTGIR, PTGIS, PTPN1, PTPN3, PTPN4, PTPRB, PTPRE, PTPRK, PTRHD1, PTX3, PUM3, PUS7, PXMP2, PYGL, PYGM, R3HDM2, RAB13, RAB15, RAB31, RAB3A, RABGAP1L, RALB, RALGAPA2, RARB, RARRES1, RASL11A, RASSF4, RASSF5, RASSF8, RBP1, RBP4, RCHY1, RCL1, RCN1, RDH10, RELL1, RFTN2, RGCC, RGN, RGS4, RGS5, RGS6, RHOBTB2, RIPK2, RIPOR2, RMND5A, RNASE1, RNASE6, RNF10, RNF122, RNF125, RNF19B, RNF217, RPA1, RPGR, RPL22L1, RPL3L, RPP14, RPS13, RRAD, RRAGD, RRM2B, RTN4, RTN4IP1, RUBCN, RWDD2B, S100A11, S100A12, S100A4, S100A8, S100A9, SACS, SAT1, SAT2, SCD, SCN7A, SCP2, SDAD1, SDF2L1, SDHA, SDHD, SEC24D, SELE, SELENOP, SELENOS, SELL, SEMA3C, SEMA4B, SEMA6D, SERPINA1, SERPINA3, SERPINB1, SERPINE1, SERPINE2, SERPINH1, SFRP1, SGMS2, SGPP2, SH3KBP1, SH3RF1, SH3RF2, SHC1, SHISA3, SHISA5, SIK2, SINHCAF, SIRAL1, SLC11A1, SLC20A2, SLC25A12, SLC25A20, SLC25A26, SLC25A27, SLC25A30, SLC25A37, SLC25A39, SLC25A40, SLC26A2, SLC27A6, SLC29A1, SLC29A2, SLC2A12, SLC2A13, SLC2A3, SLC2A4, SLC39A14, SLC41A1, SLC45A4, SLC50A1, SLC5A1, SLC6A6, SLC7A2, SLC7A5, SLC9C1, SLCO2A1, SLCO5A1, SLIRP, SLMAP, SLN, SMAD3, SMC2, SMCO1, SMIM11, SMIM30, SMIM5, SMPX, SMYD1, SMYD4, SNRPC, SNRPG, SOCS3, SOD2, SP110, SPATA31G1, SPATS2L, SPHKAP, SPOCK1, SPP1, SPRING1, SPRY1, SPRY4, SQOR, SRGN, SRPRA, SRXN1, SSBP3, SSR3, ST3GAL6, ST6GALNAC3, ST8SIA6, STAT3, STC1, STEAP1, STING1, STK17A, STOM, STRADB, STRIP2, STX11, STX2, SUCLA2, SUCO, SYCP3, SYNE1, SYNPO2L, TACO1, TAF1D, TAP1, TBX5, TC2N, TCEAL9, TCF21, TCP11L2, TDG, TENT5C, TFPI2, TFRC, TGIF1, TGM2, THBS1, THBS2, TIFA, TIMM21, TIMMDC1, TIMP1, TIMP3, TIMP4, TKT, TLN2, TMED9, TMEM116, TMEM126A, TMEM144, TMEM14A, TMEM165, TMEM176A, TMEM182, TMEM203, TMEM214, TMEM43, TMEM88, TMT1A, TNFAIP1, TNFAIP6, TNFRSF11B, TNFRSF1A, TNIP2, TNNT3, TNRC6A, TOB1, TOM1, TOMM22, TOMM34, TP53, TP53I3, TP53INP1, TPCN1, TPM4, TREM1, TRIB1, TRIM8, TRMT61B, TRPS1, TSC1, TSPAN12, TSPAN13, TTYH2, TUBA3E, TUBA8, TUBE1, TWF1, TXLNA, TXLNB, UACA, UBALD2, UCHL1, UCK2, UGCG, UGDH, UPP1, UQCRB, UQCRFS1, UQCRH, USP2, USP54, UTP4, VBP1, VCAM1, VCAN, VCL, VIT, VNN2, VSIG4, VSNL1, WBP1L, WDR43, WTAP, XIRP1, XIRP2, XPO6, YARS1, YBX3, YIPF1, YIPF2, YWHAH, ZDBF2, ZDHHC2, ZDHHC9, ZEB2, ZFP3, ZFP36, ZFP36L1, ZFPM2, ZFX, ZNF181, ZNF189, ZNF385D, ZNF460, ZNF493, ZNF521, ZNF552, ZNF622, ZNF682, ZNF814, ZPR1

Column: peerj-11-16214-s001.xls-Sheet1-Pyroptosis-related_genes
Caption: markers, were obtained from previous studies (Song et al., 2021; Zeng et al., 2021) (**File S1**)  Pyroptosis-related genes obtained from previous studies  Click here for additional data file
Genes (102): AIM2, APIP, BAK1, BAX, CARD8, CASP1, CASP3, CASP4, CASP5, CASP6, CASP8, CASP9, CHMP2A, CHMP2B, CHMP4B, CHMP4C, CHMP6, CHMP7, CPTP, CYCS, DDX3X, DHX9, DIABLO, DPP8, DPP9, EEF2K, ELANE, ELAVL1, FGF21, FOXO3, GBP1, GJA1, GPX4, GSDMA, GSDMB, GSDMC, GSDMD, GSDME, GZMA, GZMB, HMGB1, IKBKB, IL18, IL1A, IL1B, IL6, IRF1, IRF2, MALT1, MAP3K7, MAPK8, MST1, NAIP, NFKB1, NLRC4, NLRP1, NLRP2, NLRP3, NLRP6, NLRP7, NLRP9, NOD1, NOD2, P2RX7, PELP1, PJVK, PLAAT4, PLCG1, PLK1, PRKACA, PYCARD, RIGI, ROCK1, ROS1, SAT1, SATB1, SC5D, SCAF11, SCGB3A2, SLC20A1, SMAD7, SOD1, SOD2, SPTAN1, SQSTM1, STAT1, STK4, TAP1, TET2, TGFB2, TGFBR3, TIMP1, TIMP2, TIMP3, TIRAP, TNF, TNFRSF12A, TNFSF10, TP53, TP63, TREM2, ZBP1

Column: peerj-11-16214-s002.xls-Sheet1-mRNA
Caption: gene, and the relative fold change of genes was calculated using the 2−ΔΔCt method. **File S2**  The primer sequence information of qPCR experiment  Click here for additional data file
Genes (10): CASP4, CPTP, GJA1, NOD1, SAT1, SOD2, TAP1, TIMP1, TIMP3, TP53
